Source: Rummagene, which extracts columns of genes from supplementary tables. Genes are given as human symbols even where the study used another organism, and not in the table's order.

Genes (917): A2M, ABCB4, ABCB9, ABCC1, ABHD15, ABHD17C, ABHD4, ACADSB, ACAT1, ACSL1, ACTL10, ACTL9, ADCY6, ADCY9, ADI1, ADISSP, ADK, ADO, ADPRH, AEN, AFDN, AFG2A, AFG3L2, AGRP, AKAP12, AKR1A1, AKR1B1, ALDH1B1, ALDH3A2, ALDH3B1, ALDH7A1, AMMECR1, ANGPTL2, ANK1, ANK2, ANKLE1, ANKRD33B, ANKRD9, ANXA2, AP1S3, APBB2, APCDD1, APEX1, APOBEC3B, APOC1, APOL6, ARHGAP17, ARHGAP42, ARHGEF12, ARHGEF40, ARL11, ARMH4, ARPC4, ARPC5L, ARRDC2, ARSD, ARSL, ARVCF, ASAP2, ASF1A, ASL, ATP10D, ATP5MC2, ATP6V0D1, ATP7B, ATP8A1, AUTS2, AVEN, BACE1, BANK1, BAX, BCAR3, BCAS4, BCL2, BCL2L2, BCS1L, BLK, BLNK, BMPR2, BNIP2, BTK, C11orf24, C14orf132, C1orf54, CACNA1A, CACNA2D4, CACYBP, CALD1, CAMSAP2, CAP2, CAPN1, CAPN3, CARD8, CASP1, CASP6, CAST, CBR1, CCDC50, CCDC69, CCDC81, CCDC85B, CCL5, CCN2, CD151, CD163L1, CD180, CD19, CD200, CD22, CD300LF, CD40, CD53, CD58, CD70, CD72, CD74, CD79B, CD86, CD9, CDK14, CDK9, CDKN1A, CDYL, CECR2, CETP, CFAP251, CGAS, CHCHD10, CHD7, CHML, CHRNA1, CHST15, CIAO2A, CIDEB, CIITA, CITED2, CITED4, CKAP4, CLCC1, CLEC14A, CLEC2D, CLIP2, CLPX, CLSTN3, CLTC, CLTCL1, CLUH, CMTM7, CNPY4, COA7, COCH, COL7A1, COLGALT1, COQ2, CORO2B, COXFA4L3, CPM, CPNE2, CPXM1, CREB5, CRELD2, CRIM1, CRMP1, CSF1R, CSF2RB, CSKMT, CSRP2, CTAG2, CTNNA1, CTNS, CTSO, CTSS, CTSZ, CUL1, CYBA, CYBB, CYFIP1, CYRIA, CYSLTR1, DACT1, DAGLB, DBT, DCANP1, DCLRE1C, DDN, DELE1, DENND3, DENND6B, DEPP1, DERA, DERL3, DGKD, DHX33, DIPK1B, DIPK1C, DNAAF9, DNASE1L1, DOK3, DPP7, DRAM1, DRC8, DSP, DUSP1, EAF2, EBF1, ECHDC3, ECHS1, ECI1, ECM1, ECPAS, EEF2K, EEIG1, EFNA4, EGFL7, EGLN1, EHBP1L1, EHMT1, EIF4G3, ELL3, ELOVL1, ELOVL2, ENG, ENTPD1, EOGT, EPCIP, EPHB4, ERC1, ERCC1, ERGIC1, ERN1, ERO1B, ESAM, ETV7, EVC2, EVI5, EXD3, EYA4, FADS3, FAH, FAIM, FAM107B, FAM111B, FAM135A, FAM43A, FANCE, FBLN2, FBP1, FBXO25, FCHO2, FCRLA, FERMT3, FGD2, FGFRL1, FHL1, FJX1, FKBP15, FLAD1, FLT3, FMNL2, FMO5, FOXF2, FPGS, FRMD4B, FSD1L, FUCA1, FUOM, FXN, FZD3, GAB1, GALNT1, GALNT14, GALNT7, GANC, GAS2L3, GBGT1, GCSAM, GDF11, GEMIN7, GEN1, GFI1B, GGA2, GGH, GLDC, GLIS3, GLRX, GLRX5, GMIP, GNA11, GNA12, GNAI1, GNB5, GNG11, GNG12, GNG7, GNPTAB, GOLIM4, GOPC, GPD2, GPM6B, GPR132, GPR176, GPRIN1, GPX3, GRB10, GRINA, GRN, GSDME, GSN, GSTM3, GTSF1L, HAP1, HCK, HCST, HDAC5, HDGF, HECTD1, HERC2, HLA-F, HLX, HMHB1, HPSE, HSPA2, HTRA3, HVCN1, HYLS1, ICAM3, ICOSLG, ID3, IDE, IDI1, IFI30, IGFBP6, IGLL1, IGSF3, IL15RA, IL1B, IL3RA, IMPDH1, INKA1, INO80, INSC, INSR, IRAG2, IRAK1, IRAK3, IRF4, IRF7, IRF8, ITGA8, ITGA9, ITGAL, ITPR2, ITPRID2, JAM2, JDP2, JMJD1C, JUP, KANK2, KANSL1L, KAZALD1, KCNH2, KCNJ2, KCNK12, KCNMB1, KCNQ5, KCNS3, KCTD15, KDM1B, KIAA0040, KIAA0930, KIF13A, KIF16B, KIF1C, KLF4, KLF9, KLHL14, KLHL2, KLHL36, KMO, L3MBTL4, LACC1, LAMC1, LAMP5, LAP3, LAPTM4A, LAPTM5, LARGE1, LAT2, LCN10, LCP2, LDLRAP1, LENG9, LGR5, LHFPL6, LILRA2, LILRB4, LIME1, LIPT1, LITAF, LLGL2, LMF1, LOXL1, LPGAT1, LRFN2, LRIG1, LRP10, LRP3, LRRC4, LRRC58, LRRC8C, LRRFIP1, LRRK1, LSR, LY86, LYN, LZTS2, MACROD2, MAN1C1, MAP3K1, MAP3K5, MAPK12, MAPK13, MAPK1IP1L, MAPKBP1, MARVELD1, MARVELD2, MAST3, MCFD2, MCRIP2, MDK, MDM2, MEF2A, MEF2C, MEF2D, MFSD1, MGAT4A, MGAT5B, MGST3, MICALL1, MILR1, MINDY1, MMP11, MOB1A, MOB3B, MOB3C, MPEG1, MPST, MPV17, MRPL12, MRPL36, MRPL50, MRPS12, MRPS2, MS4A1, MS4A4A, MS4A7, MSRA, MSX1, MT1F, MT1X, MT4, MTMR14, MYADM, MYBPH, MYH9, MYL6, MYLIP, MYLK, MYO7A, MYOF, MYRIP, N4BP3, NACA, NADK2, NAGPA, NANS, NAV1, NCF2, NCF4, NCOR1, NCSTN, NDST1, NEK6, NEK8, NEURL1B, NFATC3, NFIX, NHSL1, NIBAN3, NIFK, NIN, NINJ1, NIP7, NIPA2, NIPAL2, NIPSNAP3B, NLRC3, NLRC5, NLRP3, NMBR, NME3, NME5, NOG, NOL8, NOP16, NPC1, NPY, NR3C1, NRGN, NRM, NRP2, NRROS, NSMF, NSRP1, NSUN2, NSUN4, NT5DC2, NT5DC3, NT5E, NUBP1, NUDT14, NUDT16, NUDT22, NUDT6, NUP88, NYNRIN, OAF, ODC1, OFD1, OGFRL1, ORAI3, OSBPL1A, P4HA2, PACSIN2, PACSIN3, PAN3, PAOX, PAPOLA, PAQR7, PARP1, PARP15, PBLD, PBX3, PCDHGC3, PCSK6, PCYT2, PDCL, PDE4B, PDE8A, PDGFRB, PDIA3, PDIA6, PDLIM1, PDLIM7, PEBP1, PELI3, PFKL, PGGHG, PGM2, PGPEP1, PHACTR1, PHETA2, PHKB, PHLPP1, PHPT1, PHTF1, PHTF2, PIAS2, PIGK, PIK3AP1, PILRA, PINX1, PIP5K1B, PKDCC, PLCG2, PLD1, PLD4, PLD6, PLEKHA3, PLOD1, PLOD2, PLPP7, PLXDC1, PLXDC2, PLXNB1, PLXNB2, PLXNC1, PMPCA, PNP, PODXL, POLR1B, POPDC1, POU2AF1, PPFIBP1, PPM1F, PPP1R14C, PPP3CA, PPP3CC, PRAG1, PRDX1, PRELID2, PRICKLE1, PRKCD, PRKCE, PRKCSH, PROSER2, PRR5L, PSD3, PSMB10, PSMG2, PSTPIP1, PTCH1, PTGS1, PTK2, PTK2B, PTPN12, PTPN18, PUS1, PYCARD, PYCR1, PYCR3, QRSL1, QTMAN, RAB17, RAB34, RAB9A, RABEP2, RABEPK, RABGAP1L, RAI14, RAPGEF2, RAPH1, RARB, RASA1, RASSF10, RASSF2, RASSF3, RBM4B, RBMS3, RCBTB1, RDX, RELT, RERE, RGL1, RGS12, RGS13, RGS18, RHBDF2, RIC1, RILP, RIPK2, RNASEL, RNF135, RNFT1, RNPEP, ROGDI, RORA, RPS27L, RPS6KA1, RPS6KA3, RPUSD4, RRM2B, S100A1, S100A13, S100A16, S100Z, SALL4, SAMD4A, SAMHD1, SAV1, SCARB1, SCARF1, SCFD2, SCPEP1, SELENON, SEMA4C, SEMA6C, SERINC1, SERPINB10, SERPINB6, SESN3, SETD6, SETD9, SETDB2, SGSM3, SH2B2, SH2D4B, SH3RF1, SHC1, SHCBP1, SHISAL2A, SHOC2, SIAE, SIGLEC10, SIPA1, SIRPA, SLAIN1, SLC12A9, SLC14A1, SLC15A3, SLC17A9, SLC1A3, SLC22A16, SLC25A13, SLC25A16, SLC25A32, SLC25A38, SLC25A53, SLC26A9, SLC27A3, SLC2A5, SLC35F2, SLC38A5, SLC44A2, SLC52A2, SLC9A7, SLCO5A1, SMAD1, SMAD7, SMARCA2, SMARCD2, SNX2, SNX22, SNX25, SORBS1, SOX7, SPA17, SPAG6, SPATS2L, SPI1, SPINT1, SPMIP5, SPOCK2, SPOPL, SPRING1, SPRY2, SPRYD7, SPTSSA, SQSTM1, SRRD, SRSF8, SSB, SSH3, ST6GAL1, ST6GALNAC4, ST6GALNAC6, STARD13, STARD7, STAT6, STEAP3, STIM2, STK10, STK38, STOM, STRBP, STX7, SULF2, SUSD3, SVOPL, SWAP70, SYK, SYNE3, SYT1, SYTL2, SYVN1, TANK, TASL, TBC1D24, TBK1, TCAIM, TCF3, TCIRG1, TCL1A, TEAD4, TEC, TECPR1, TENM4, TENT5B, TEP1, TERT, TFB2M, TFEB, TGFBR2, TGFBR3, TGM5, THAP5, THBS4, THEMIS2, TIAM2, TIGAR, TIMM8A, TIPE2, TLCD5, TLE1, TLE4, TLR1, TLR10, TLR4, TLR6, TMBIM6, TMC8, TMCO4, TMED6, TMED9, TMEM117, TMEM121, TMEM140, TMEM167B, TMEM17, TMEM192, TMEM220, TMEM221, TMEM243, TMEM256, TMEM52, TMEM54, TMEM62, TNFRSF11A, TNFRSF13C, TNFRSF17, TNFSF4, TNS3, TOMM34, TOP2B, TOR4A, TP53I11, TPD52L2, TPRN, TPST1, TRABD, TRAF3IP2, TRAK1, TRIAP1, TRIM22, TRIM38, TRIM44, TRIM47, TRIO, TRMT10C, TRUB1, TRUB2, TSLIG3A, TSLP, TSPAN13, TSPAN14, TSPAN3, TSPAN31, TSPO, TST, TTC21A, TTC39B, TTC39C, UBASH3B, UBE2J1, UBE2K, UEVLD, UFC1, UNC93B1, UNKL, USP34, USP43, USP46, UXS1, VAT1, VDR, VPREB1, VPREB3, VPS18, VPS37C, VRK2, VSIG10, WASHC4, WASHC5, WDFY4, WDR81, WDR88, WDR91, WDR97, WNT16, WWP2, XBP1, XKR4, XYLT1, YPEL2, YPEL3, ZBED1, ZBTB47, ZBTB7B, ZC3H12C, ZC3H12D, ZCCHC14, ZCCHC18, ZCCHC7, ZEB2, ZFHX3, ZFP3, ZFP36L1, ZHX2, ZMYND12, ZMYND19, ZMYND8, ZNF114, ZNF165, ZNF296, ZNF485, ZNF593, ZNF618, ZNF619, ZNF629, ZNF670, ZNF70, ZNF704, ZNF771, ZSCAN12, ZSCAN16, ZSCAN31, ZSWIM6
Column: 42003_2020_1052_MOESM4_ESM.xlsx-All_ALL_cell_lines_-_direct-Gene
Caption: SAMHD1 as the gene, whose expression displayed the most significant direct correlation (Supplementary Data **3**)  Supplementary Data 3

Genes (964): ABCC10, ABCD3, ABHD18, ACAP1, ACBD4, ACKR3, ACO1, ACOT8, ACVR2B, ACYP1, ADA, ADA2, ADD1, ADGRB2, ADH5, ADNP2, ADORA2A, AGGF1, AGPAT1, AIF1, AIP, ALDH4A1, ALG6, ALG9, ALKBH5, AMDHD1, AMN1, AMZ2, ANAPC16, ANKEF1, ANKFN1, ANKMY2, ANKRD23, ANKRD46, ANO6, ANP32B, ANXA1, AOAH, AOX1, APBB1, AQP3, ARFGAP1, ARFGAP3, ARG2, ARHGAP15, ARHGAP27, ARHGAP9, ARID1A, ARMC12, ARSG, ARSK, ASB3, ASRGL1, ATAD1, ATG10, ATG13, ATP23, ATP2A3, ATP5MC1, ATP6V1G2, ATXN2, ATXN2L, ATXN3, AZI2, B3GAT3, B4GALT2, B4GALT6, BAG3, BAP1, BBS10, BBS5, BCL11A, BCL11B, BCL2L1, BEX3, BEX4, BEX5, BICDL1, BIRC2, BIRC3, BNIP3L, BOLA1, BOLL, BORA, BRD2, BRD4, BSDC1, BUD13, C19orf73, C1GALT1, C1QBP, C1orf52, C6orf89, CABIN1, CAMK2G, CAMK4, CAMLG, CANT1, CAPN5, CAPRIN2, CARD11, CBFA2T2, CBX4, CCDC120, CCDC15, CCDC163, CCDC171, CCDC181, CCDC34, CCDC93, CCM2, CCNI, CCR8, CCR9, CCSER2, CD1A, CD1B, CD1D, CD1E, CD2, CD244, CD247, CD28, CD3D, CD3E, CD3G, CD5, CD6, CD7, CD79A, CD82, CD8A, CD99, CD99L2, CDADC1, CDC25B, CEBPB, CELF5, CELSR3, CENPO, CEP104, CEP126, CEP128, CEP135, CEP20, CEP44, CEP57, CEP63, CEP85, CEP85L, CEPT1, CERS6, CES3, CFDP1, CHCHD6, CHI3L2, CHMP1B, CHRNA3, CHRNA9, CHST11, CHST2, CHTOP, CKLF, CLCN3, CLEC4A, CLIP3, CLIP4, CLNS1A, CMIP, CMTM1, CMTR1, CNEP1R1, CNIH3, CNOT6L, COA1, COA5, COG1, COX11, CPVL, CREBBP, CROCC, CRY1, CSNK1A1, CSRNP2, CSTPP1, CXADR, CXCL3, CXorf65, CYP2U1, CYTH3, DAND5, DBP, DCAF15, DCAF7, DCAKD, DCLRE1A, DDC, DDIT4L, DDX50, DDX60, DEDD2, DEF6, DENND1B, DENND1C, DGKA, DHFR2, DHPS, DHX35, DHX58, DIDO1, DIP2A, DIP2C, DIXDC1, DMXL2, DNAJC27, DNPH1, DOCK2, DPYD, DRAP1, DUSP15, DUSP18, DYRK4, ECT2, EDEM3, EEF1AKMT2, EEPD1, EIF1AD, EIF3K, EIF5A2, ELMOD3, ELOVL4, ELOVL5, EMID1, EML5, EML6, ENO2, ENPP4, EOMES, EPDR1, EPHB6, EPOR, EPSTI1, ERCC4, ETS1, EVL, EXD2, EXOC4, EXOC5, EXT1, EXTL2, F8, FAAH2, FABP6, FAF1, FAM120B, FAM167B, FAM169A, FAM177A1, FAM20C, FAM222B, FAM241A, FAM3A, FAM76A, FAN1, FBLN5, FBXL20, FBXO42, FCGBP, FDFT1, FGFR1OP2, FGFR3, FGR, FHIP1B, FHIP2A, FHIP2B, FHL2, FIRRM, FKBP14, FKBP4, FKBP8, FLII, FLT3LG, FLYWCH2, FMNL1, FOCAD, FOXO1, FOXP4, FRA10AC1, FRMD6, FSAF1, FSD1, FYB1, FYRD1, FZD6, GAL3ST3, GALK2, GALNT6, GANAB, GATA3, GCLM, GDAP2, GDF9, GEM, GFI1, GGACT, GGNBP2, GGT7, GID4, GIMAP1, GIMAP7, GJA5, GK5, GLB1L3, GLMP, GLOD4, GNB1L, GNB4, GNPDA1, GNRH1, GPA33, GPBP1L1, GPC3, GPR174, GRAP2, GRHL1, GRK3, GRK5, GRSF1, GSDMB, GSE1, GSK3B, GXYLT2, HACE1, HAPSTR1, HCN3, HDAC1, HDAC4, HEATR6, HEMGN, HERPUD2, HES1, HES4, HEXIM1, HGSNAT, HHIP, HINT3, HIPK1, HIRA, HK1, HMX2, HNRNPLL, HOXB3, HP1BP3, HSD17B6, HSD17B8, HSDL1, HSF2, HSF2BP, HYCC2, ICOS, IDH3A, IFI6, IFITM1, IFNAR2, IFT20, IGF2R, IGFBP2, IGSF8, IL27RA, IL2RG, IL32, IL7R, INAFM1, INPP4A, INSIG1, INSIG2, INTS8, IP6K2, IRF2BPL, IRX5, ITGB2, ITK, ITM2A, ITM2B, JADE2, JAM3, JUN, JUND, KANSL1, KANSL3, KATNA1, KBTBD2, KBTBD7, KCNIP3, KCTD1, KCTD13, KCTD2, KDM3A, KHDC1, KHDC4, KIAA0319L, KIF21B, KIF22, KIF2C, KIF3A, KIF7, KIFAP3, KIZ, KLC2, KLC4, KLF1, KLHL27, KLHL28, KLHL3, LAGE3, LAMP2, LANCL1, LARP1B, LASP1, LAT, LAX1, LCK, LCMT1, LCT, LECT2, LEMD2, LETM1, LETM2, LIG3, LIN28B, LMAN1, LMBR1, LMLN, LNPK, LNX2, LONP1, LRIG2, LRP12, LRRC37B, LRRC47, LRRC61, LRRC63, LRRN1, LSM2, LSMEM1, LY6G5C, LYSMD1, LYSMD3, LZTFL1, LZTS1, MAFB, MAGED2, MAGEE1, MAK, MAL, MAP2K1, MAP2K2, MAP2K5, MAP3K12, MAP3K9, MAP7D1, MAPK14, MAPK6, MAPK7, MAPRE1, MAPRE2, MARK2, MBTPS1, MCRIP1, MEA1, MECP2, MELK, MFAP4, MFGE8, MFSD8, MGARP, MIB2, MIER1, MIER2, MIGA1, MISO1, MKS1, MLLT3, MNAT1, MOAP1, MOB1B, MOCS1, MORC3, MORN3, MPPE1, MSL2, MSN, MTA3, MTCL3, MTMR1, MTMR6, MVB12B, MYEF2, MYO1A, MYO1G, N4BP2, N4BP2L1, NAA30, NAA38, NAGA, NANOS1, NAP1L4, NAPB, NAPEPLD, NAT14, NAXD, NBR1, NCK1, NCOA1, NCOR2, NDFIP1, NDN, NDST3, NDUFA13, NEDD1, NEIL3, NEK7, NEMP2, NEXMIF, NF1, NFATC1, NFYB, NHERF1, NHP2, NIF3L1, NINL, NOL4, NOL4L, NOTCH1, NPAS2, NPHP4, NPR2, NQO2, NRDE2, NRIP1, NSD2, NSD3, NT5M, NTN5, NTS, NUCB2, NUP37, NXPE3, OCIAD2, ODAD4, ODF2L, OGDHL, OGN, OR2F1, OSBP, OSBPL2, OSBPL5, OTUD5, OXLD1, OXSR1, P2RX5, PAAF1, PAFAH2, PAPSS1, PAQR3, PARP11, PARS2, PBX2, PBX4, PCBP3, PCMT1, PCMTD1, PCNX2, PCOLCE, PDE7A, PDE9A, PDIA5, PDIK1L, PDP1, PEDS1, PELO, PEX5, PEX5L, PFKFB2, PGM2L1, PHC3, PHF1, PHF11, PHF12, PHF7, PHKA1, PHOSPHO2, PIEZO1, PIGA, PIGH, PIGU, PIGV, PIGX, PIK3CD, PIMREG, PINK1, PIP4K2A, PIP4K2C, PITPNM1, PITX1, PLCG1, PLCL1, PLCXD1, PLD3, PLEC, PLEK2, PLEKHA5, PLEKHA8, PLEKHG4, PLEKHH1, PLEKHM1, PLEKHM3, PLS1, PMM1, POLG, POLI, POLR1H, POMGNT2, POMT1, PPM1A, PPP1R1C, PPP2CA, PPP2CB, PPP2R5D, PRAF2, PRDX6, PRIM2, PRKACA, PRKAR1B, PRKCA, PRKCB, PRKCQ, PRPS2, PRR11, PRR14, PRRT1, PRUNE1, PSAP, PSD4, PSMD10, PTGDR2, PTMS, PTP4A2, PTPN22, PTPN3, PTPN7, PTPRN2, PTPRU, PUDP, PURB, PVRIG, PXYLP1, R3HDM2, RAB11FIP1, RAB20, RAB27B, RAB28, RAB32, RAB33A, RAB37, RAB39B, RAB3D, RAD21, RAD54L, RALGAPA1, RALGAPB, RAP1GDS1, RASA2, RBBP4, RBCK1, RBM33, RBM7, RBMS1, RBMX2, RESF1, RFC1, RFESD, RFX7, RGMA, RGS10, RHBDD1, RHBDD2, RHBDD3, RHNO1, RHOC, RHOG, RHOH, RHOT1, RHOU, RIC8B, RILPL1, RIPK4, RNF114, RNF149, RNF166, RNF208, RNF44, RORC, RPIA, RPRD1B, RTCA, RTF2, RTL10, RTL6, RTN3, RUFY3, RUNX3, RYK, S100PBP, SAMD13, SAP130, SARNP, SAT2, SAYSD1, SBK1, SCAPER, SCD, SCN3A, SCN8A, SCRIB, SEC22A, SEC31B, SEC61G, SELENOW, SELPLG, SEMA4D, SEMA7A, SERAC1, SERINC3, SFI1, SFT2D2, SH2D1A, SH3BP5, SHB, SHQ1, SIKE1, SIT1, SIVA1, SLA, SLA2, SLC11A2, SLC16A6, SLC19A2, SLC25A4, SLC30A5, SLC30A7, SLC35E1, SLC35E3, SLC35G2, SLC38A6, SLC40A1, SLC45A4, SLC4A4, SLC4A8, SLC60A2, SLC6A20, SLC7A1, SLC8A1, SLC8B1, SLIT1, SMAD2, SMARCD3, SMG9, SMIM24, SMURF2, SMYD4, SNAPC4, SNTG2, SNX27, SOAT2, SOBP, SOCS7, SOX4, SP2, SPACA9, SPNS3, SPON2, SPPL3, SRD5A3, SREK1IP1, SRPK2, SRSF4, SSBP3, SSU72, SSX2IP, ST13, ST7L, STAM, STAMBPL1, STARD3, STAT3, STAT5B, STAU1, STIM1, STING1, STK17A, STN1, STX10, STX16, STXBP1, SUPT6H, SUSD4, SWT1, SYNJ1, SYNRG, SYPL1, SYS1, TACC1, TADA3, TAS2R5, TASP1, TBC1D10A, TBC1D10C, TBC1D15, TBC1D20, TBC1D2B, TCEAL8, TCF4, TCF7, TCP11, TDRKH, TENM1, TENT5C, TESPA1, TET1, TEX19, TFDP2, TFPI, TFPT, TFRC, THEMIS, THSD7A, THYN1, TIPRL, TK2, TLE3, TLX2, TM2D3, TMED10, TMED4, TMEM134, TMEM164, TMEM170B, TMEM185A, TMEM237, TMEM39A, TMEM41A, TMEM67, TMEM71, TMEM86B, TMEM8B, TMIGD2, TMOD2, TMPRSS3, TNFRSF1A, TNRC6C, TNS1, TOP6BL, TOX, TPX2, TRAF3IP3, TRAT1, TREML2, TRIM39, TRIM46, TRO, TRPC4AP, TRRAP, TSHR, TSHZ1, TSPAN5, TSPAN7, TSPYL2, TSPYL4, TSTD1, TTC19, TTC33, TTI1, TUBG2, UBASH3A, UBE2D3, UBR2, UBR4, ULK1, UNC13D, UNC5CL, UPRT, UQCC2, UQCC6, USP11, USP20, USP30, USP44, USP47, USP6, UVSSA, VANGL1, VAPA, VAPB, VPS26C, VPS37A, VPS45, WASL, WDR33, WDR59, WNK1, WWOX, XKR6, YOD1, ZAP70, ZBTB14, ZBTB21, ZBTB44, ZC3H6, ZCCHC9, ZCWPW2, ZDHHC18, ZDHHC20, ZDHHC4, ZEB1, ZFP1, ZFP14, ZHX3, ZMYM1, ZNF101, ZNF133, ZNF175, ZNF18, ZNF211, ZNF264, ZNF275, ZNF280B, ZNF304, ZNF329, ZNF335, ZNF382, ZNF445, ZNF449, ZNF512B, ZNF521, ZNF527, ZNF529, ZNF540, ZNF558, ZNF570, ZNF589, ZNF599, ZNF608, ZNF711, ZNF805, ZNF862, ZNF875, ZNRF1, ZSCAN25, ZSCAN30, ZXDA, ZXDB, ZXDC, ZYG11B
Column: 42003_2020_1052_MOESM4_ESM.xlsx-All_ALL_cell_lines_-_inverse-Gene
Caption: SAMHD1 as the gene, whose expression displayed the most significant direct correlation (Supplementary Data **3**)  Supplementary Data 3

Genes (960): A2M, ABCB4, ABCB9, ABCC1, ABCC10, ABHD4, ACAP1, ACAT1, ACOT8, ACSL1, ACTL10, ADA2, ADCY6, ADCY9, ADI1, ADK, ADNP2, ADORA2A, ADPRH, AFG2A, AFG3L2, AIF1, AIP, AKR1B1, ALDH1B1, ALDH3B1, ALKBH5, AMDHD1, AMN1, ANAPC16, ANK2, ANKEF1, ANKFN1, ANKLE1, ANO6, ANP32B, ANXA1, ANXA2, AP1S3, APBB2, APCDD1, APEX1, APOBEC3B, APOC1, APOL6, AQP3, ARG2, ARHGAP17, ARHGAP42, ARHGAP9, ARHGEF12, ARID1A, ARL11, ARMC12, ARMH4, ARPC4, ARSD, ARSG, ASAP2, ASB3, ASF1A, ASL, ATG13, ATP5MC2, ATP6V0D1, ATXN2L, AVEN, B3GAT3, BACE1, BANK1, BAP1, BCAS4, BCL11A, BCL2, BEX3, BEX4, BNIP2, BNIP3L, BTK, C11orf24, C19orf73, C1orf52, C6orf89, CABIN1, CACNA2D4, CAMLG, CANT1, CAPRIN2, CASP1, CASP6, CAST, CBR1, CCDC15, CCDC171, CCDC181, CCDC50, CCDC69, CCDC81, CCDC85B, CCL5, CCR8, CCR9, CD163L1, CD180, CD19, CD1A, CD1B, CD1E, CD244, CD300LF, CD3D, CD3E, CD53, CD6, CD72, CD74, CD86, CD9, CD99, CD99L2, CDK14, CDKN1A, CEBPB, CECR2, CELSR3, CEP126, CEP20, CEP57, CETP, CFAP251, CGAS, CHI3L2, CHML, CHMP1B, CHRNA3, CHRNA9, CHST2, CHTOP, CIAO2A, CIDEB, CIITA, CLCN3, CLEC14A, CLEC2D, CLIP2, CLIP4, CLNS1A, CLSTN3, CMTM1, CNOT6L, CNPY4, COA5, COA7, COCH, COL7A1, COLGALT1, COQ2, COXFA4L3, CPXM1, CRIM1, CROCC, CSF1R, CSKMT, CSNK1A1, CSTPP1, CTSO, CTSS, CTSZ, CXADR, CXCL3, CXorf65, CYBA, CYFIP1, CYP2U1, CYRIA, CYSLTR1, DAND5, DBT, DCAF15, DCLRE1A, DCLRE1C, DDN, DDX60, DEF6, DENND1C, DENND3, DENND6B, DERA, DGKD, DHFR2, DHPS, DIDO1, DIXDC1, DOCK2, DPYD, DRAM1, DYRK4, EAF2, ECHS1, ECM1, EEF1AKMT2, EEF2K, EEPD1, EGLN1, EIF4G3, ELL3, ELOVL1, ELOVL4, EMID1, EOGT, EPHB6, ERCC1, ERCC4, ERN1, ETV7, EVI5, EXD2, EXOC5, EXT1, EYA4, FAH, FAIM, FAM107B, FAM111B, FAM120B, FAM135A, FAM167B, FAM177A1, FAM43A, FBLN5, FBP1, FBXO25, FCGBP, FCRLA, FDFT1, FERMT3, FGD2, FGFR3, FGR, FHIP1B, FHL1, FHL2, FJX1, FKBP15, FKBP8, FLT3, FLT3LG, FMNL2, FMO5, FOCAD, FOXF2, FRMD4B, FSD1, FUCA1, FUOM, FXN, FYB1, FYRD1, FZD6, GALK2, GALNT1, GALNT6, GANC, GAS2L3, GATA3, GBGT1, GDF11, GEM, GEN1, GFI1B, GGT7, GIMAP1, GIMAP7, GLDC, GLOD4, GNB4, GNB5, GNG11, GNG12, GNPTAB, GOLIM4, GOPC, GPA33, GPBP1L1, GPD2, GPM6B, GPR132, GPR174, GPR176, GPRIN1, GPX3, GRAP2, GRB10, GRN, GRSF1, GSDME, GSK3B, GSN, GSTM3, GTSF1L, HACE1, HAPSTR1, HCN3, HCST, HDAC1, HDAC5, HEATR6, HECTD1, HEMGN, HERC2, HES1, HGSNAT, HINT3, HIPK1, HLX, HP1BP3, HPSE, HSD17B8, HSF2, HSPA2, HVCN1, HYLS1, ICAM3, ID3, IDH3A, IDI1, IFI30, IFI6, IFITM1, IFNAR2, IGF2R, IGFBP2, IGFBP6, IGSF3, IL2RG, IL3RA, IMPDH1, INAFM1, INKA1, INPP4A, INSIG1, INSIG2, IRAG2, IRAK3, IRF2BPL, IRF4, IRF7, IRF8, ITGA9, ITGAL, ITGB2, ITK, ITM2B, ITPR2, JAM3, JMJD1C, JUN, JUND, KANK2, KANSL1L, KAZALD1, KCNH2, KCNMB1, KCNQ5, KCTD15, KDM3A, KHDC1, KIAA0040, KIAA0930, KIF13A, KIF16B, KIF1C, KIF21B, KIF7, KLF9, KLHL14, KLHL2, KLHL28, KLHL36, KMO, L3MBTL4, LAMC1, LAMP5, LANCL1, LAPTM4A, LASP1, LAT, LAT2, LAX1, LCK, LCN10, LCP2, LDLRAP1, LIG3, LIME1, LIN28B, LITAF, LLGL2, LMAN1, LMBR1, LMF1, LNPK, LRIG1, LRP10, LRP12, LRP3, LRRC37B, LRRC58, LRRC61, LRRC63, LRRN1, LSMEM1, LSR, LY6G5C, LY86, LYN, LYSMD1, LZTS1, MACROD2, MAFB, MAGED2, MAK, MAL, MAP2K1, MAP3K1, MAP3K5, MAP3K9, MAP7D1, MAPK12, MAPK14, MAPK1IP1L, MAPK6, MAPKBP1, MAPRE1, MARK2, MARVELD1, MBTPS1, MCFD2, MCRIP1, MCRIP2, MEF2A, MEF2C, MELK, MFAP4, MFGE8, MFSD1, MFSD8, MGAT4A, MGAT5B, MGST3, MIB2, MICALL1, MIGA1, MINDY1, MLLT3, MOAP1, MOB1A, MOB1B, MOB3B, MOCS1, MORC3, MORN3, MPPE1, MPV17, MRPL12, MRPS12, MS4A1, MS4A7, MSN, MSRA, MT1F, MTCL3, MTMR1, MTMR14, MYEF2, MYH9, MYL6, MYLIP, MYRIP, NAA30, NACA, NAGPA, NANOS1, NAP1L4, NAXD, NCF2, NCF4, NCOR1, NCOR2, NCSTN, NDN, NDST3, NDUFA13, NEIL3, NEK7, NEK8, NEMP2, NFATC3, NFYB, NHERF1, NHP2, NIF3L1, NIFK, NIN, NINJ1, NIPA2, NIPAL2, NIPSNAP3B, NLRC3, NLRP3, NMBR, NOG, NOL4L, NOL8, NOP16, NPAS2, NPC1, NPHP4, NPR2, NR3C1, NRM, NRROS, NSMF, NT5DC2, NT5DC3, NT5E, NTN5, NTS, NUBP1, NUDT14, NUDT22, NUDT6, NXPE3, OCIAD2, OGDHL, OGFRL1, OGN, ORAI3, OSBPL1A, OSBPL2, OXSR1, PAAF1, PACSIN2, PAFAH2, PAN3, PAOX, PAPOLA, PAPSS1, PAQR3, PAQR7, PARP15, PBLD, PBX2, PBX3, PCDHGC3, PCMT1, PCMTD1, PCNX2, PCSK6, PCYT2, PDCL, PDE7A, PDE9A, PDGFRB, PDIA3, PDIA6, PDLIM1, PDP1, PEBP1, PEDS1, PELI3, PELO, PEX5L, PFKFB2, PFKL, PGGHG, PGM2, PGPEP1, PHACTR1, PHETA2, PHF7, PHKA1, PHKB, PHLPP1, PHTF2, PIAS2, PIEZO1, PIGA, PIGK, PIGU, PIGV, PIK3AP1, PILRA, PKDCC, PLCL1, PLCXD1, PLD1, PLD6, PLEC, PLEK2, PLEKHA3, PLEKHA5, PLEKHG4, PLEKHH1, PLEKHM1, PLEKHM3, PLOD1, PLOD2, PLPP7, PLXDC1, PLXDC2, PLXNB2, PLXNC1, POLG, POLI, POLR1B, POPDC1, PPFIBP1, PPM1A, PPM1F, PPP1R14C, PPP2CA, PPP3CA, PRAG1, PRDX1, PRELID2, PRICKLE1, PRIM2, PRKAR1B, PRKCD, PROSER2, PRPS2, PRR5L, PRUNE1, PSAP, PSD4, PSMB10, PSMD10, PSMG2, PSTPIP1, PTCH1, PTGDR2, PTGS1, PTK2B, PTP4A2, PTPN12, PTPN18, PTPN22, PTPN3, PTPN7, PTPRN2, PUDP, PVRIG, PYCARD, PYCR1, PYCR3, RAB11FIP1, RAB17, RAB28, RAB32, RAB33A, RAB34, RAB37, RAB3D, RABEP2, RABGAP1L, RAD21, RAPH1, RASA1, RASA2, RASSF2, RASSF3, RBM4B, RBM7, RBMS1, RDX, RELT, RERE, RESF1, RFESD, RGL1, RGS12, RGS13, RHBDD1, RHBDD2, RHBDF2, RHOG, RHOH, RHOU, RIC1, RNASEL, RNF149, RNF166, RNF44, RNFT1, ROGDI, RORA, RORC, RPS6KA3, RPUSD4, RTCA, RTF2, RTN3, RUFY3, RUNX3, S100A1, S100A13, S100A16, SALL4, SAMD4A, SAMHD1, SAV1, SAYSD1, SCAPER, SCARB1, SCD, SCN8A, SCPEP1, SEC22A, SELENOW, SEMA4C, SEMA7A, SERINC1, SERINC3, SERPINB10, SETD6, SETD9, SFT2D2, SH2B2, SH2D1A, SH3BP5, SH3RF1, SHB, SHC1, SHOC2, SIGLEC10, SIKE1, SIPA1, SIRPA, SIT1, SLA, SLC14A1, SLC15A3, SLC16A6, SLC17A9, SLC19A2, SLC22A16, SLC25A13, SLC25A32, SLC25A38, SLC25A53, SLC26A9, SLC27A3, SLC30A5, SLC30A7, SLC35F2, SLC38A6, SLC40A1, SLC44A2, SLC4A8, SLC60A2, SLC7A1, SLC8B1, SLCO5A1, SLIT1, SMAD2, SMARCA2, SMARCD2, SMARCD3, SMIM24, SNTG2, SNX2, SNX22, SNX25, SORBS1, SOX7, SPATS2L, SPI1, SPNS3, SPON2, SPOPL, SPRING1, SPRY2, SPRYD7, SPTSSA, SQSTM1, SRD5A3, SREK1IP1, ST6GAL1, ST6GALNAC6, STAMBPL1, STARD13, STARD3, STAT3, STAT6, STAU1, STEAP3, STIM1, STING1, STK10, STN1, STOM, STX7, STXBP1, SULF2, SUSD3, SUSD4, SWAP70, SYPL1, SYS1, SYT1, SYTL2, TADA3, TANK, TASL, TASP1, TBC1D10A, TBC1D10C, TBC1D20, TCAIM, TCEAL8, TCF7, TCIRG1, TCL1A, TDRKH, TEC, TECPR1, TENT5B, TENT5C, TESPA1, TFEB, TGFBR2, TGM5, THAP5, THBS4, TIAM2, TIPE2, TK2, TLE3, TLE4, TLR1, TLR10, TLR4, TLR6, TMBIM6, TMC8, TMCO4, TMED10, TMED6, TMEM134, TMEM140, TMEM164, TMEM167B, TMEM17, TMEM185A, TMEM192, TMEM220, TMEM221, TMEM243, TMEM39A, TMEM71, TMEM86B, TMEM8B, TMIGD2, TMPRSS3, TNFRSF11A, TNFRSF13C, TOMM34, TOR4A, TOX, TPST1, TRAF3IP2, TRAK1, TREML2, TRIM38, TRIM44, TRUB1, TRUB2, TSLP, TSPAN31, TSPO, TSPYL2, TSPYL4, TST, TSTD1, TTC19, TTC39C, UBASH3A, UBASH3B, UBE2K, UEVLD, UFC1, UNC13D, UNC93B1, UNKL, UPRT, USP11, USP34, USP43, USP44, UVSSA, VAPA, VAPB, VAT1, VDR, VPREB1, VPS26C, VPS37C, VSIG10, WASHC4, WASHC5, WASL, WDFY4, WDR59, WDR81, WDR91, WNK1, WWP2, XYLT1, YPEL2, YPEL3, ZAP70, ZBED1, ZBTB14, ZBTB47, ZBTB7B, ZC3H12C, ZC3H12D, ZC3H6, ZCCHC7, ZCCHC9, ZEB2, ZFHX3, ZFP3, ZFP36L1, ZHX2, ZMYND8, ZNF165, ZNF175, ZNF264, ZNF296, ZNF485, ZNF521, ZNF529, ZNF570, ZNF589, ZNF593, ZNF599, ZNF619, ZNF670, ZNF704, ZNF711, ZNF771, ZNF805, ZNRF1, ZSCAN12, ZSCAN31, ZSWIM6, ZXDB, ZXDC
Column: 42003_2020_1052_MOESM4_ESM.xlsx-B-ALL_cell_lines_-_direct-Gene
Caption: SAMHD1 as the gene, whose expression displayed the most significant direct correlation (Supplementary Data **3**)  Supplementary Data 3

Paper: PMC7314829 (part 1 of 2)
